Source: Rummagene, which extracts columns of genes from supplementary tables. Genes are given as human symbols even where the study used another organism, and not in the table's order.

Genes (299): AADAT, AASS, ABAT, ACAA1, ACAD8, ACADL, ACADM, ACADS, ACADSB, ACADVL, ACLY, ACOT8, ACOX2, ACSF3, ADA, ADI1, ADK, ADPGK, ADSL, AGMAT, AGXT, AKR1C3, AKR1C4, AKR1D1, ALDH4A1, ALDH5A1, ALDH6A1, ALDH7A1, ALG5, ALG6, ALG8, AMACR, AMD1, AMDHD1, AMDHD2, ANPEP, AOC1, AOX1, APIP, APRT, ASL, ASNS, ASPG, ASPNAT, ASS1, ATIC, AUH, B3GALT6, B3GAT3, B4GALT7, BAAT, BHMT, BHMT2, BPGM, CAD, CARNS1, CBS, CDO1, CH25H, CHDH, CMAS, CNDP1, CNDP2, COMT, COQ3, COQ5, CS, CTH, CYP11A1, CYP11B2, CYP19A1, CYP1A2, CYP39A1, DAO, DBT, DCK, DCTD, DCTPP1, DDC, DHCR24, DHCR7, DHDDS, DHODH, DLAT, DLD, DLST, DMGDH, DOLK, DPM1, DPYD, DPYS, DSE, DTYMK, EBP, ENOPH1, FAH, FASN, FDFT1, FH, FTCD, FUT8, G6PD, GALM, GAMT, GART, GATM, GCAT, GCDH, GCK, GCLC, GDA, GGPS1, GGT6, GLDC, GLUL, GMPS, GNE, GNPNAT1, GPI, GSS, GSTZ1, H6PD, HADH, HADHA, HAL, HGD, HIBADH, HIBCH, HMGCL, HMGCR, HOGA1, HPD, HPRT1, HSD11B1, HSD11B2, HSD17B10, HSD17B4, HSD17B7, HSD3B7, HYKK, ICMT, IL4I1, IVD, LAP3, LDHD, LSS, MCAT, MCEE, MECR, MGAT1, MGAT2, MGAT3, MGAT4C, MIF, MLYCD, MMUT, MOGS, MRI1, MTAP, MTR, MVD, MVK, NANP, NANS, NSDHL, NUDT16, NUDT2, NUDT5, OAT, ODC1, OPLAH, OXSM, PAH, PAICS, PC, PCYOX1, PECR, PFAS, PGD, PGM2, PGM3, PHGDH, PHYKPL, PIPOX, PMVK, PNP, PPAT, PSAT1, PSPH, RBKS, RCE1, RPIA, SARDH, SCP2, SDS, SLC13A3, SLC13A5, SLC1A1, SLC1A2, SLC1A3, SLC1A4, SLC1A5, SLC1A6, SLC1A7, SLC25A1, SLC25A10, SLC25A11, SLC25A15, SLC25A2, SLC25A21, SLC25A22, SLC25A29, SLC27A1, SLC27A2, SLC27A3, SLC27A4, SLC27A5, SLC27A6, SLC29A1, SLC29A2, SLC2A1, SLC2A10, SLC2A11, SLC2A12, SLC2A13, SLC2A14, SLC2A2, SLC2A3, SLC2A4, SLC2A5, SLC2A6, SLC2A7, SLC2A8, SLC2A9, SLC32A1, SLC33A1, SLC36A1, SLC36A4, SLC38A1, SLC38A2, SLC38A3, SLC38A4, SLC38A5, SLC38A7, SLC38A8, SLC5A1, SLC5A2, SLC5A4, SLC5A7, SLC5A8, SLC66A1, SLC6A1, SLC6A11, SLC6A12, SLC6A13, SLC6A14, SLC6A15, SLC6A19, SLC6A20, SLC6A5, SLC6A6, SLC6A7, SLC6A8, SLC6A9, SLC7A1, SLC7A10, SLC7A11, SLC7A2, SLC7A5, SLC7A6, SLC7A7, SLC7A8, SLC7A9, SMOX, SMS, SQLE, SRM, ST3GAL3, ST3GAL6, STS, SULT1E1, SULT2B1, TALDO1, TAT, TH, TM7SF2, TPI1, TPO, TYMP, TYMS, TYR, UGDH, UGP2, UMPS, UPB1, UPRT, UROC1, XDH, ZMPSTE24
Column: supp_gr.271205.120_Supplementary_Table_S1.xlsx-Module_reaction-Gene_symbol

Genes (279): AADAT, AASS, ABAT, ACAA1, ACADL, ACADM, ACADS, ACADSB, ACADVL, ACLY, ACOT8, ACOX2, ACSF3, ADA, ADI1, ADK, ADPGK, ADSL, AGMAT, AGXT, AKR1C3, AKR1C4, AKR1D1, ALDH4A1, ALDH5A1, ALDH6A1, ALDH7A1, ALG5, ALG6, ALG8, AMACR, AMD1, AMDHD1, AMDHD2, ANPEP, AOC1, AOX1, APIP, APRT, ASL, ASNS, ASPG, ASPNAT, ASS1, ATIC, B3GALT6, B3GAT3, B4GALT7, BAAT, BHMT, BHMT2, BPGM, CAD, CARNS1, CBS, CDO1, CH25H, CHDH, CMAS, CNDP1, CNDP2, COMT, CS, CTH, CYP11A1, CYP11B2, CYP19A1, CYP1A2, CYP39A1, DAO, DBT, DCK, DCTD, DCTPP1, DDC, DHCR24, DHCR7, DHODH, DLAT, DLD, DLST, DMGDH, DPM1, DPYD, DPYS, DSE, DTYMK, EBP, ENOPH1, FAH, FASN, FDFT1, FH, FTCD, FUT8, G6PD, GALM, GAMT, GART, GATM, GCAT, GCDH, GCK, GCLC, GDA, GGPS1, GGT6, GLDC, GLUL, GMPS, GNE, GNPNAT1, GPI, GSS, GSTZ1, H6PD, HADH, HADHA, HAL, HGD, HOGA1, HPD, HPRT1, HSD11B1, HSD11B2, HSD17B4, HSD17B7, HSD3B7, HYKK, IL4I1, LAP3, LDHD, LSS, MCAT, MCEE, MECR, MGAT1, MGAT2, MGAT3, MGAT4C, MIF, MLYCD, MMUT, MOGS, MRI1, MTAP, MTR, NANP, NANS, NSDHL, NUDT16, NUDT2, NUDT5, ODC1, OPLAH, OXSM, PAH, PAICS, PC, PECR, PFAS, PGD, PGM2, PGM3, PHGDH, PHYKPL, PIPOX, PNP, PPAT, PSAT1, PSPH, RBKS, RPIA, SARDH, SCP2, SDS, SLC13A3, SLC13A5, SLC1A1, SLC1A2, SLC1A3, SLC1A4, SLC1A5, SLC1A6, SLC1A7, SLC25A1, SLC25A10, SLC25A11, SLC25A15, SLC25A2, SLC25A21, SLC25A22, SLC25A29, SLC27A1, SLC27A2, SLC27A3, SLC27A4, SLC27A5, SLC27A6, SLC29A1, SLC29A2, SLC2A1, SLC2A10, SLC2A11, SLC2A12, SLC2A13, SLC2A14, SLC2A2, SLC2A3, SLC2A4, SLC2A5, SLC2A6, SLC2A7, SLC2A8, SLC2A9, SLC32A1, SLC33A1, SLC36A1, SLC36A4, SLC38A1, SLC38A2, SLC38A3, SLC38A4, SLC38A5, SLC38A7, SLC38A8, SLC5A1, SLC5A2, SLC5A4, SLC5A7, SLC5A8, SLC66A1, SLC6A1, SLC6A11, SLC6A12, SLC6A13, SLC6A14, SLC6A15, SLC6A19, SLC6A20, SLC6A5, SLC6A6, SLC6A7, SLC6A8, SLC6A9, SLC7A1, SLC7A10, SLC7A11, SLC7A2, SLC7A5, SLC7A6, SLC7A7, SLC7A8, SLC7A9, SMOX, SMS, SQLE, SRM, ST3GAL3, ST3GAL6, STS, SULT1E1, SULT2B1, TALDO1, TAT, TH, TM7SF2, TPI1, TPO, TYMP, TYMS, TYR, UGDH, UGP2, UMPS, UPB1, UPRT, UROC1, XDH
Column: supp_gr.271205.120_Supplementary_Table_S1.xlsx-Gene_List-Gene_symbol

Genes (111): ADAM10, ADSS2, AFMID, AGO1, ALDH18A1, ATF7, BRWD1, C1GALT1C1, CALR, CAP2, CAPZA1, CASP2, CDC42, CDC42SE2, CDK7, CENPN, CNEP1R1, COA7, CREG1, CTBP1, CUX1, DCLRE1C, DEF8, DGKE, DIP2B, DNMBP, DPP8, DTD2, DTWD1, EAF1, EIF1AD, ELMOD2, ELOVL5, ETNK1, FKBP9, FLVCR1, FNIP1, FSAF1, GTF2A1, H2BC5, HACD3, HSP90B1, JADE1, KIAA1549, KICS2, KIF14, LCLAT1, LMBR1, LRRC37A2, MAN2A1, MESD, MLLT10, MRPL33, MTPAP, NRBF2, NUDT5, NUP205, NUP50, NUTF2, PALS2, PCSK7, PKP4, PLEKHA1, PPP1CB, PPT1, PRDX3, PSMB3, PSMD11, PTPN9, RAMACL, RBM5, RPS15A, RSRC1, SAR1A, SCLT1, SETD1A, SLC39A11, SPCS1, STRIP1, TAF1D, TAF9, TEX2, TIMM9, TIMP2, TLN1, TMED10, TMED4, TMEM126A, TMEM138, TMEM243, TMEM60, TMTC3, TRIM59, TTC4, TXLNA, TXNDC12, UBE2G1, UBE4A, UBP1, UQCRH, UQCRHL, USP36, USP42, WASF3, WDR27, ZC3H7A, ZMAT2, ZMPSTE24, ZNF451, ZNF562, ZSCAN22
Column: supp_gr.271205.120_Supplementary_Table_S2.xlsx-DEGs_of_Pa03c_data-Up_APEX1_kd_vs_control

Genes (398): AACS, ABL2, ACTG1, ACTR2, ADRM1, AIFM2, AKAP8, AKAP8L, ALDH1A3, ALDH3A2, ALDH3B1, ALDH9A1, ALDOA, ALKBH8, ALS2CL, ANKRD13D, ANO1, ANXA3, APEX1, APOL6, APPBP2, ARHGAP29, ARL4A, ASL, ATG13, ATMIN, ATP5F1B, ATP5MG, ATXN2L, ATXN3, AUP1, BABAM1, BAG1, BAG5, BAZ2B, BBLN, BCKDHB, BCL2L11, BCR, BLTP2, BNIP3, BPNT1, BRD2, BRMS1, BRWD3, C11orf58, C6orf132, CAPG, CAPN1, CAPN12, CAPNS1, CAPRIN1, CASP4, CBLC, CBX1, CCPG1, CD55, CD9, CDC42EP4, CDC50A, CDK16, CDK5, CERS2, CETN3, CFAP298, CGN, CHCHD10, CHCHD2, CHMP4B, CHUK, CIB1, CLCN3, CLIC1, CLIC4, CNPPD1, COMMD7, COMT, COP1, CREBL2, CRY1, CRYBG2, CSRP1, CWC25, DCAF12, DDAH2, DDB2, DDIT4, DDOST, DDRGK1, DENND4C, DHRS3, DHRSX, DLG3, DNAJB11, DPP3, DSC2, DTX2, DUSP1, DUSP3, DUT, DVL1, DYNC2H1, DYNC2I2, ECH1, EEF1A1, EEF1D, EEF2, EIF4A1, EIF6, ELF1, ELF3, ELL2, EMG1, ENTPD5, EPS8L2, ERCC4, ERRFI1, ESRRA, EXT2, FAH, FAM174B, FAM193A, FASN, FASTK, FASTKD4, FBL, FBXO44, FKRP, FLII, FLOT2, FOS, FOSB, FPGT, FURIN, G3BP1, GALM, GAPVD1, GET3, GFPT1, GFUS, GHITM, GIPC1, GOLGA1, GPATCH2, GPR108, GPT2, GRN, GRSF1, GTF2F2, H1-0, H2AJ, H6PD, HDAC8, HDDC3, HEXIM1, HIPK2, HK1, HNRNPAB, HNRNPK, HSPBP1, HYOU1, ICMT, IDS, IER2, IER5, IFI27L1, IFT52, INTS11, IP6K2, IQANK1, IRGQ, ISG20, ISOC1, IVD, IVNS1ABP, JUNB, JUP, KATNAL1, KLF6, KLHL2, KLK10, KPNA2, KRT18, KRT8, LARP1, LAS1L, LRRFIP1, LRRFIP2, LUC7L2, LY6D, MAP2K3, MAP7D1, MAPK12, MAPK14, MARCHF5, MAT2B, MDK, MED15, MET, MINDY2, MISP, MLF2, MLST8, MOK, MRPL12, MRPL2, MRPL38, MRPS16, MRPS17, MRPS34, MSLN, MTIF2, MTLN, MTO1, MUC16, MYADM, MYH14, NAA16, NACA, NANS, NCOA1, NCOA4, NDUFB10, NDUFC2, NDUFS4, NDUFS8, NHLRC3, NHSL3, NKAP, NME3, NMI, NNT, NOC2L, NOP58, NOTCH3, NQO2, NR4A2, NUCB1, NUDC, NUDT22, OAZ1, OPTN, P3H4, PAK1, PALB2, PALS1, PAQR7, PCYOX1, PDLIM1, PEDS1, PFKL, PGLS, PHLDA2, PIK3CA, PLEC, PLEKHJ1, PLEKHM2, PLP2, PLPP2, POLD2, POLR1H, POLR2E, POMP, POR, PPP1R15A, PPP1R2, PPP5C, PRAME, PRDX5, PRXL2A, PSMA2, PSMC3, PSMC5, PTAR1, PTS, PUF60, PYGB, QRSL1, RAB13, RAB3D, RABAC1, RANBP9, RBM42, RDH14, RDX, RERE, RFK, RHOA, RPAP1, RPL22L1, RPL3, RPL8, RPS6KB2, RRP7A, RSL1D1, RUNX1, RUSC1, S100A14, S100A16, SAE1, SAP30BP, SAT1, SCMH1, SCRN1, SELENOM, SELENOT, SEPHS2, SERPINB1, SH2B3, SHARPIN, SLC1A5, SLC25A1, SLC25A3, SLC25A6, SLC30A4, SLC36A4, SLC39A4, SLC75A1, SLCO4A1, SMIM14, SNF8, SNRPC, SNX1, SNX25, SP110, SPAG7, SPTLC2, SRI, SSH3, SSNA1, STAP2, STIM1, STK17A, STK39, STN1, STRAP, STX10, SULT2B1, TALDO1, TARS1, TBCB, TBCD, TCEAL1, TCEAL4, TEX261, THOC3, TIMP1, TINAGL1, TLCD5, TM9SF4, TMC4, TMCO4, TMEM256, TMOD3, TNFAIP2, TOMM22, TP53BP2, TPM1, TPT1, TRA2B, TRAF4, TRIB1, TRIM16, TRPT1, TTC21B, TUBA1C, TUBB6, TUBGCP3, TUT1, TXNDC11, UBC, UBXN1, UNC13D, UNC93B1, UPK3B, UQCRC1, USE1, USP10, USP22, UTP4, VAT1, VPS51, VPS52, WBP11, WBP4, WDR13, WWC3, YIF1A, YIPF4, ZFP36, ZFP91, ZNF274, ZNF426, ZNF468, ZNF581, ZNF740, ZNRD2, ZP3
Column: supp_gr.271205.120_Supplementary_Table_S2.xlsx-DEGs_of_Pa03c_data-Down_APEX1_kd_vs_control

Genes (177): ACTR3B, ADAM10, ADNP, AFMID, AGPAT5, ALG8, ANAPC11, ANKRD10, ANKRD40, ANP32E, APOOL, ARHGDIB, ARL6IP1, ATG12, ATP5F1C, ATP5PF, B4GALT1, BFAR, BFSP1, BLOC1S3, BRD8, BRWD1, CACUL1, CAPZA1, CASP2, CBX3, CCZ1B, CD59, CD63, CD99, CEP95, CHP1, CISD1, CITED4, CKAP5, CKS1B, CLPTM1L, CNEP1R1, CNOT9, COX6C, CPNE1, CSNK2A2, CTBP1, CTSV, CTTN, DCTN5, DCUN1D4, DDAH1, DEPDC1, DHX15, DICER1, DKC1, EIF1AD, EIF2S1, EPC2, ETNK1, FASTKD1, FOXK2, GIPC2, GOT2, GPN1, GPR143, H2AZ1, H4C9, HADH, HDHD2, HEATR1, HIF1A, HMGB1, HSPD1, HSPE1, IFNGR2, IKBKB, IMMP1L, KIN, KPNA2, LAPTM4A, LCLAT1, LETM1, LSM12, LSM3, LSM5, MAPRE1, MED6, MKI67, MORF4L1, MRPL18, MRPL33, MRPL51, MTPAP, MYNN, NDUFB2, NDUFS5, NISCH, NOC3L, NOL8, NOP10, NOP58, NPM1, NSD2, NSD3, NT5DC3, NUDT19, NUP50, NUTF2, PCLAF, PDRG1, PET117, PGAM5, PLK1, POMP, PPP3CA, PRDX4, PRPF38A, PRSS23, PSMB4, PTEN, RAN, RANBP1, RBBP4, RBBP5, REEP3, RPL36AL, RPL39, RPL7L1, RPS15A, RSL1D1, RWDD2B, SAR1A, SBNO1, SCML1, SDAD1, SDHD, SET, SETD3, SFXN1, SGPL1, SKA2, SLC16A1, SLC48A1, SNRPE, SNX9, SPCS3, SRBD1, SRGAP1, SRSF6, TAF12, TFPI, TFRC, THOC2, TIMP2, TMA7, TMA7B, TMEM60, TMPO, TMTC3, TNKS2, TNPO1, TOMM5, TRIR, TSC1, TUBGCP4, TXLNA, UBB, UBE4A, UBR2, UQCR10, USP39, USPL1, VPS36, WRNIP1, WSB2, YBX1, YWHAG, YWHAZ, ZBTB18, ZBTB33
Column: supp_gr.271205.120_Supplementary_Table_S2.xlsx-DEGs_of_Pa03c_data-Up_APEX1_kd_vs_control_1

Genes (1236): AAGAB, ABCB7, ABL2, ABRACL, ACADVL, ACAT1, ACLY, ACO2, ACOT13, ACOT9, ACOX1, ACSL4, ACSS2, ACTB, ACTG1, ACTN1, ACTR10, ACTR1A, ACTR2, ACY1, ADGRG6, ADH5, ADM, ADSL, AFDN, AGR2, AGTRAP, AHNAK, AHNAK2, AIFM1, AIP, AKAP12, AKAP13, AKAP17A, AKAP8, AKR1A1, AKR1B1, AKT3, ALDH3A2, ALDH9A1, ALDOA, ALKBH7, ALMS1, ALS2, ANAPC4, ANGPTL4, ANKIB1, ANKMY2, ANKRD12, ANKRD28, ANKRD36C, ANKRD37, ANO10, ANXA11, ANXA3, AP1G1, AP1M2, AP2S1, AP3D1, APEH, APEX1, APOO, APP, APRT, ARAP1, ARB2A, ARF1, ARFGAP3, ARFGEF1, ARFGEF2, ARFIP1, ARHGAP21, ARHGAP27, ARHGAP32, ARHGAP5, ARHGEF12, ARIH1, ARL14EP, ARL5B, ARLN, ARMCX3, ARNT, ASCC1, ASL, ASNS, ATAD1, ATAD2B, ATF3, ATF6, ATG16L1, ATG4B, ATG5, ATP11C, ATP5F1B, ATP6V0A1, ATP6V0D1, ATP6V1C1, ATP6V1D, ATXN2, ATXN7L3B, B3GAT2, B9D1, BABAM1, BABAM2, BACH1, BAD, BAIAP2, BAZ2B, BBS2, BCAR3, BCAS2, BCKDK, BCL2L1, BIK, BIRC2, BLTP1, BLTP2, BLTP3B, BLVRB, BMPR2, BNIP3, BNIP3L, BRAF, BRCC3, BRWD3, BTBD10, BTG1, BZW1, C11orf24, C11orf58, C14orf119, C19orf12, C19orf33, C1GALT1, C1orf122, C2CD5, C4orf33, C5orf15, CAB39, CAND1, CAP1, CAPG, CAPN1, CAPN12, CAPN2, CAPNS1, CAPRIN1, CARNMT1, CASP4, CAST, CBL, CBLC, CCDC157, CCDC59, CCDC82, CCDC93, CCDC9B, CCNL1, CCPG1, CCSER2, CD151, CD2AP, CD58, CD9, CDC50A, CDC73, CDK2AP2, CDK5RAP3, CDK7, CDK9, CDKN1A, CDS1, CEP164, CEP170, CEP20, CEP290, CEP350, CERS2, CETN2, CFAP36, CGRRF1, CHCHD1, CHCHD2, CHCHD5, CHCHD7, CHD6, CHD8, CHD9, CHML, CHRNB1, CHTOP, CIAO2B, CIB1, CKB, CLASP1, CLCN3, CLDN7, CLIP1, CLMP, CLOCK, CLPX, CLSTN1, CNFN, CNOT8, COMMD1, COMT, COPE, COPS2, COPS3, COQ7, COX15, CPLANE1, CPSF2, CPSF3, CRABP2, CREB3, CREB3L2, CREBL2, CREM, CRYBG2, CRYZ, CRYZL1, CS, CSNK1G1, CSNK1G3, CST6, CSTB, CTNNB1, CTSB, CTSD, CTTNBP2NL, CYCS, CYFIP1, CYP20A1, CYP51A1, CYTH2, CZIB, DARS1, DAZAP2, DBNL, DCAF10, DCAF16, DCAF5, DCAF6, DCTN2, DCTN6, DCXR, DDR1, DDX42, DDX47, DDX50, DDX59, DECR1, DEGS1, DENND1B, DENND4A, DENND4C, DENND5A, DERA, DGKH, DHPS, DHRS7, DHX30, DIAPH1, DLAT, DLGAP4, DMPK, DMTF1, DMWD, DMXL1, DNAH14, DNAJB14, DNAJC10, DNAJC21, DNMT3A, DOCK5, DPCD, DPM3, DPP3, DPYD, DRAM2, DSC2, DSG2, DSP, DSTN, DTX2, DUSP1, DUSP16, DUSP4, DYM, DYNC1LI1, DYNC2I1, DYNC2I2, DYNLL1, DYNLT3, EBP, ECD, ECE1, ECH1, ECI2, EDEM3, EEF1A1, EFR3A, EGLN1, EGR1, EHBP1, EHD2, EHMT1, EID1, EIF1, EIF2AK1, EIF2S3, EIF2S3B, EIF3B, EIF4H, ELF1, ELL2, ELOVL6, EMB, EMC1, EMC10, ENO2, ENTPD4, EPN2, EPS8L2, ERAL1, ERC1, ERCC3, ERCC6, ERGIC2, ERRFI1, ESCO1, ESD, ESYT2, ETFB, ETFRF1, ETHE1, EVI5, EVPL, FADS1, FAM110C, FAM13A, FAM162A, FAM174B, FAM193A, FANCF, FASN, FBXO2, FBXO28, FBXO44, FBXO7, FERRY3, FEZ2, FGD4, FH, FIBP, FKBP3, FLII, FLNB, FNDC3B, FOS, FOSB, FPGT, FRYL, FTSJ1, FTSJ3, FUT3, FXYD3, G3BP1, G6PC3, GANAB, GAPDH, GBF1, GCN1, GDA, GDAP2, GDI1, GDPGP1, GET3, GFPT1, GFUS, GGA1, GHITM, GIGYF2, GLUD2, GMFB, GMPPA, GMPR2, GMPS, GNG5, GNL3L, GOLGA2, GOLGB1, GON4L, GPD2, GPI, GPN3, GPS1, GPX1, GRAMD1B, GSK3B, GSS, GSTK1, GSTO1, GSTO2, GTF3A, GTPBP4, GUK1, GULP1, GYG1, GYS1, H1-0, H1-4, H6PD, HAUS1, HAX1, HBS1L, HCFC1R1, HDDC2, HDLBP, HECTD4, HELZ, HENMT1, HERC1, HERC3, HEXIM1, HIBCH, HIGD1A, HIPK1, HIPK2, HK1, HK2, HMGCL, HMGN4, HMOX2, HOOK2, HPCAL1, HPRT1, HPS4, HSPA13, HSPBP1, HYCC1, HYOU1, IAH1, IBTK, ICA1, ICMT, IDE, IDH3G, IDS, IER2, IFT52, IFT81, IFT88, IGBP1, IGF2BP3, IGFBP3, IGFBP6, IKZF2, ILF3, INO80C, INPP4B, INPP5F, INSIG1, INSIG2, INTS1, INTS4, IP6K2, IQANK1, IQGAP1, IREB2, ISG15, ISG20, ISG20L2, ITGB4, ITGB5, ITPKC, ITPRID2, ITSN2, JAK1, JARID2, JRKL, JUN, JUNB, JUP, KBTBD2, KBTBD3, KCMF1, KDM5B, KDM5C, KIAA0232, KIDINS220, KIF16B, KIF3B, KIFAP3, KLF10, KLF3, KLF5, KLF7, KLHDC10, KLHL12, KLHL42, KLK10, KMT5B, KRABD4, KRT18, KRT8, LAMB2, LARP1B, LARP4, LATS2, LDAF1, LDHA, LGALS1, LGALS8, LIF, LITAF, LLGL2, LMBRD1, LMNA, LNPEP, LNPK, LONP1, LOXL2, LPGAT1, LPIN1, LRBA, LRCH3, LRP11, LRP8, LRRC41, LTA4H, LTBR, LTN1, LUZP1, LXN, LYPLAL1, LYRM4, LYST, LZIC, MACO1, MAGED1, MAGI3, MAGT1, MAIP1, MAN1A2, MAP3K21, MAP3K5, MAP3K8, MAP7D1, MAP9, MAPK3, MARK3, MAST4, MBOAT2, MBTPS1, MCL1, MCPH1, MCTS1, MCTS2, ME1, MEA1, MED15, MED28, MEMO1, METTL16, METTL5, MGST2, MICOS13, MICU1, MIDN, MIF, MIF4GD, MIGA1, MINDY2, MINDY3, MITD1, MLF2, MLPH, MMADHC, MMGT1, MMS19, MNAT1, MOB1B, MOB3A, MON1B, MORC3, MOV10, MPC2, MPDU1, MPG, MPP7, MRFAP1, MROH1, MRPL1, MRPL13, MRPL16, MRPL19, MRPL30, MRPL40, MRPL45, MRPL58, MRPL9, MRPS16, MRPS31, MRPS35, MRS2, MSH6, MTG1, MTHFD2L, MTIF2, MTIF3, MTLN, MTMR6, MTR, MUC16, MXI1, MYADM, MYDGF, MYH14, MYL6, MYO18A, MYO1E, MYO5A, N4BP1, N4BP2, NAA40, NACA2, NAMPT, NANS, NAT10, NAXE, NBAS, NBEAL1, NBPF10, NCOA4, NCOA7, NCOR2, NCSTN, NDEL1, NDFIP2, NDRG1, NDUFA1, NDUFA8, NDUFB7, NDUFS1, NDUFS2, NDUFS3, NDUFS4, NDUFV1, NDUFV2, NECTIN4, NEK1, NF1, NFE2L1, NFU1, NGLY1, NHLRC2, NIBAN2, NIPSNAP2, NIPSNAP3A, NIT1, NKTR, NLK, NMB, NME4, NME7, NMI, NOC2L, NOL3, NONO, NOSIP, NOTCH3, NPC1, NPC2, NPEPPS, NPTN, NQO1, NR4A1, NR4A2, NR4A3, NRBF2, NRSN2, NSFL1C, NSMCE1, NSUN6, NT5C3A, NT5DC1, NTN4, NUCB1, NUCB2, NUDT22, NUDT3, NUP98, NVL, OAS1, OAZ1, OCIAD2, ODF2L, OGDH, OPTN, ORAI3, OSBP, OSBPL10, P4HA1, P4HA2, P4HB, PADI2, PAFAH1B2, PAK2, PALS1, PAM, PARP1, PARP4, PCBD1, PCGF1, PCNX4, PCYOX1, PDE8A, PDHA2, PDHB, PDK1, PDLIM1, PDS5A, PEAK1, PEDS1, PEX13, PEX19, PEX3, PFKFB2, PFKFB4, PFKL, PFKP, PGAM1, PGD, PGK1, PGM1, PGM3, PHACTR4, PHF20L1, PHF21A, PHF3, PHLDA2, PHYH, PIGT, PIH1D1, PIK3C2A, PIK3C2B, PIP4P2, PITPNC1, PITRM1, PKM, PLAAT3, PLAU, PLCXD3, PLEC, PLEKHA2, PLEKHA5, PLK2, PLK3, PLOD2, PLP2, PLPP5, PLRG1, PLS1, PLXNB2, POFUT4, POLD2, POLD4, POLE4, POLI, POLR2A, POLR2E, POP5, PPA1, PPA2, PPFIBP1, PPIC, PPIL3, PPIP5K2, PPL, PPME1, PPP1CA, PPP1R12B, PPP1R14B, PPP1R15A, PPP1R21, PPP1R3G, PPP2CB, PPP6R2, PRCP, PRDX5, PREPL, PRKRA, PROSER2, PRR4, PRRG4, PRXL2A, PSAT1, PSCA, PSD3, PSEN1, PSMA1, PSMA2, PSMC6, PSMD10, PSMD13, PSMD8, PSME4, PTGES3, PTGR1, PTK2, PTK6, PTPN1, PTPN14, PTPRA, PTS, PUF60, PYGB, PYM1, QARS1, QSOX1, RAB11B, RAB13, RAB28, RAB3D, RAB3GAP2, RAB3IP, RAB5A, RAB5B, RAB9A, RABAC1, RAC1, RAD50, RALGAPA1, RALGPS2, RAP2A, RASA1, RASEF, RASSF8, RB1, RBCK1, RBM15B, RBM33, RC3H1, RCOR1, RDH11, RDH13, RECQL, RELA, RERE, RETREG3, RFC1, RFFL, RFX5, RGL3, RHOA, RHOC, RHOF, RHOG, RHOQ, RIMS2, RIOK3, RIPOR1, RIT1, RLF, RMC1, RMDN1, RNASEH2C, RND3, RNF111, RNF14, RNF141, RNF170, RNF20, RNF207, RNF215, RNF217, RNF4, RNFT1, RNH1, RNPEP, RP2, RPE, RPEL1, RPL10, RPL11, RPL12, RPL13, RPL13A, RPL18, RPL22L1, RPL3, RPL30, RPL36, RPL8, RPLP2, RPS12, RPS15, RPS18, RPS23, RPS27L, RPS3, RPS5, RPS8, RRP12, RRP36, RSKR, RSPH3, RTCB, RTKN, RTL8A, RTN4, RUSC1, RUVBL2, RYBP, S100A10, S100A16, S100A4, S100A6, SACK1A, SAMD4B, SAT1, SBF2, SCAMP3, SCAPER, SCARB1, SCCPDH, SCD, SCRN1, SDCBP, SDCCAG8, SEC11A, SEC11C, SEC22A, SEC23B, SEC24A, SEC61B, SEC61G, SECISBP2, SECISBP2L, SEMA3C, SEMA4B, SENP7, SERGEF, SERINC2, SERPINB1, SERPINB6, SERPINB8, SERTAD1, SERTAD2, SETX, SF3B4, SF3B6, SFN, SFXN3, SGK1, SGMS2, SH3BGRL, SH3BGRL3, SH3BP2, SHISA5, SHTN1, SIRT2, SIVA1, SKAP2, SKIC3, SKIC8, SLC16A3, SLC19A2, SLC1A5, SLC25A1, SLC25A24, SLC25A36, SLC25A4, SLC25A45, SLC2A1, SLC2A14, SLC2A3, SLC30A9, SLC33A1, SLC35E1, SLC35E3, SLC35F2, SLC36A4, SLC41A2, SLC44A2, SLC4A7, SLC50A1, SLC75A1, SLC7A1, SLC7A11, SLCO4A1, SLITRK6, SLMAP, SLPI, SMAP1, SMC1A, SMIM20, SMIM22, SMIM30, SMS, SNRPN, SNTB2, SNX12, SNX17, SNX7, SOAT1, SOS2, SOWAHC, SOX12, SP1, SP140L, SPAG16, SPAG4, SPAG7, SPATS2, SPECC1, SPOCK1, SPRYD7, SPTAN1, SPTLC2, SQOR, SRA1, SREBF1, SRI, SRP68, SRSF3, SRSF4, SRSF9, SSH3, SSR4, ST14, ST3GAL1, STAG2, STAP2, STAT3, STEAP3, STK26, STK38L, STK39, STN1, STOX2, STRN3, STX12, STX16, STXBP3, STXBP5, STYX, SUCLG1, SUDS3, SUGT1, SULT2B1, SURF1, TAF2, TAF7, TALDO1, TANK, TAOK3, TARBP1, TATDN1, TAX1BP3, TBC1D20, TBC1D32, TBC1D4, TC2N, TCEAL1, TCEAL4, TCF12, TCF7L2, TES, TEX264, TGDS, THOC7, TIFA, TIPARP, TIPRL, TJP2, TLE2, TLNRD1, TM2D3, TM7SF2, TM7SF3, TM9SF4, TMC4, TMEM11, TMEM120A, TMEM123, TMEM134, TMEM135, TMEM141, TMEM144, TMEM147, TMEM154, TMEM165, TMEM205, TMEM223, TMEM254, TMEM256, TMEM41A, TMEM45A, TMEM45B, TMEM50B, TMEM59, TMEM67, TMEM69, TMEM87B, TNKS, TNPO2, TNPO3, TOB2, TOMM34, TOMM70, TOP6BL, TOR1AIP1, TOX4, TP53BP1, TPBG, TPI1, TPM1, TPM4, TRA2B, TRAPPC4, TRAPPC6B, TRIB1, TRIB3, TRIM44, TRIP4, TRPT1, TSNAX, TSPAN3, TSPAN31, TSPAN6, TSPO, TSTD1, TUBE1, TUFT1, TUT7, TXNIP, TYW3, UACA, UAP1, UBA1, UBA6, UBC, UBE2R2, UBE4B, UBL7, UBR4, UBXN1, UBXN2B, UBXN7, UFC1, UFSP2, UHMK1, UNC50, UPK3B, UQCRC1, UQCRFS1, USP11, USP15, USP22, USP24, USP3, USP33, USP48, UTRN, UVSSA, UXT, VAPB, VCL, VDAC2, VEGFA, VKORC1, VPS13B, VPS13C, VPS25, VPS26A, VPS28, VPS37B, VPS39, VPS51, VRK2, WASHC3, WBP2, WDR11, WDR13, WDR41, WDR75, WSB1, XIAP, XPOT, XRRA1, YAP1, YEATS2, YIF1A, YIF1B, YIPF3, ZBTB25, ZC3H11B, ZCCHC7, ZCRB1, ZDBF2, ZDHHC17, ZDHHC2, ZDHHC4, ZDHHC6, ZFC3H1, ZFHX3, ZFP36, ZKSCAN1, ZMAT2, ZMYM2, ZMYM4, ZNF160, ZNF22, ZNF277, ZNF281, ZNF432, ZNF460, ZNF468, ZNF518A, ZNF562, ZNF621, ZNF655, ZNF662, ZNF664, ZNF75A, ZNF827, ZNF84, ZNFX1, ZNG1A, ZNG1B, ZNHIT3, ZNRD2, ZYG11B
Column: supp_gr.271205.120_Supplementary_Table_S2.xlsx-DEGs_of_Pa03c_data-Down_APEX1_kd_vs_control_1

Paper: PMC8494226
